Paper: PMC4259842
Source: Rummagene, which extracts columns of genes from supplementary tables. Genes are given as human symbols even where the study used another organism, and not in the table's order.

Column: v1.xml-Table_2-Symbol
Genes (36): AHNAK2, CCN1, COL2A1, CPNE9, CSRP2, CYP26B1, EGR1, FABP3, FOXI3, HSD17B2, HTR1B, HTR1F, ID3, IRX2, ISLR2, KCNC2, LCP1, LGALS3, LOXL4, MCTP1, MRGPRE, NPVF, NR4A1, OXTR, PERM1, PHOSPHO1, PRL, PRPH, PTH1R, RASGRP3, RIT2, SLN, STEAP4, TRPM2, TTC39A, ZIC1

Column: v1.xml-Table_3-Symbol
Genes (35): ABO, ADGRA2, ADSS1, AHNAK2, ATOH8, ATP1A2, CD4, CLEC4F, COL2A1, COXFA4L2, CPNE9, CYP26B1, HSD17B2, HTR1B, HTR1F, IRX1, IRX2, ISLR2, LOXL4, MCTP1, MRGPRE, NEFM, NPVF, PERM1, POU4F1, POU4F2, PPP1R3C, PRL, PRPH, RASGRP3, SIX2, SLC17A6, TENT5B, TTC39A, ZIC1

Column: v1.xml-Table_4-Symbol
Genes (34): AIPL1, ALDH1A3, C1QL1, COL9A2, CPAMD8, CRHBP, CXCL14, ECEL1, EPHA3, FHIT, GABRE, GNAT1, KCNV2, MT1G, NRN1, NRXN1, PKHD1L1, POSTN, PRIMA1, PRSS33, RCVRN, RGS7BP, RHO, SAG, SCG5, SCN7A, SFRP1, SLC4A10, SULT1E1, TBX15, TF, TFPI2, TRDN, WFDC1

Column: v1.xml-Table_5-Symbol
Genes (35): ALDH1A3, CALCB, COL9A2, CPAMD8, CRHBP, CXCL14, DCN, ECEL1, EPHA3, FABP4, FHIT, FXYD3, ITGA8, JCHAIN, KCNAB1, MT1G, NMNAT2, PCOLCE2, PKD1L2, PKP1, POSTN, PRSS33, RD3, RGS7BP, SCG5, SFRP1, SFRP4, SULT1E1, TBX15, TFPI2, TMEM132C, TMEM151A, TRDN, VIP, WFDC1

Column: v1.xml-Table_6-Symbol
Genes (14): AIPL1, GNAT1, GUCA1B, HBA2, MPZ, RCVRN, RHO, SAG, SCN7A, TF, TRDN, TULP1, VIP, WFDC1

Column: v1.xml-Table_7-Symbol
Genes (17): ABCB5, CACNG3, CCDC172, CCL23, CD3E, CPXM1, CTSG, DEFB131A, FEZF2, GZMK, KCNK17, LRTM2, PITX1, POU4F2, PRRX2, SULT1E1, TRPC7

Column: v1.xml-Table_8-Symbol
Genes (23): ABCB5, AGBL4, C1orf141, CACNG5, CCL13, CCL23, CNGA3, CRYAA, DEFB131A, GZMK, KCNC2, KCNK17, KLRB1, LEMD1, LMX1B, NEFM, PITX1, PLA2G2A, PLVAP, RASGRF1, SAA1, SLAMF7, ZG16B

Column: v1.xml-Table_9-Symbol
Genes (16): AKR1B10, C1orf141, CCL13, CLEC10A, CLIC3, DEFB119, DEFB131A, FOXD3, GZMK, LCK, LMX1B, NAT16, PAX3, PITX1, PRR35, S1PR5
